Source: Rummagene, which extracts columns of genes from supplementary tables. Genes are given as human symbols even where the study used another organism, and not in the table's order.

Genes (132): ACVR1B ADH5 ADH6 AGO1 ALDH18A1 ANGPT4 ANGPTL1 ATG4A ATG9A ATP5MG ATP6V1C1 BAG1 BAG3 BAG5 BAX BCL2L11 BCL2L2 BIRC5 BMAL1 BMF BNIP3L CA9 CASP2 CASP7 CASP8 CAV1 CAV2 CD34 CD4 CD44 CDC7 CDK4 CDKN1B CDKN2A CDKN2C COL18A1 DDB2 DDX20 DGCR8 DICER1 DNMT3B DROSHA E2F2 E2F7 EMC8 EPHX2 ERN1 EZH1 FAS FEN1 FGF2 FGF5 FGF9 FOXO1 FZD3 FZD4 GEMIN4 GHITM GHRHR GPER1 GPX3 GPX7 GSTM3 GSTM5 HSPB8 ICAM1 IGF2BP1 IGFBP2 IGFBP5 IL1R1 KMT2A MBD1 MDM4 MTHFR MTR NAT1 NDUFA6 NEIL2 NODAL NOTCH1 NQO1 NR1I2 OGG1 PDGFC PGRMC2 PLK1 POLH PON1 RAD51D RAN RET RICTOR RING1 RPA1 RPS6KA3 RPS6KB1 RPS6KB2 RRM1 RRM2B RXRA SETD1A SIRT3 SMAD1 SMAD3 SMAD7 SMC1B SMO SNAI1 SP1 SPP1 SST SSTR1 SSTR2 SUFU SULT1C2 SULT4A1 TLR2 TLR4 TNFRSF10D TNFRSF21 TNFSF10 TSC1 TXN2 UGT2A3 UGT3A2 VDR VEGFA WNT11 WNT2B XIAP XPO5 XRCC5
Column: pone.0150467.s003.xlsx-01102014_CI_LCradtox_dis_miRNA-Unnamed_1; pone.0150467.s002.xlsx-01102014_CI_LCradtox_dis_miRNA-Unnamed_1
Caption: individual SNPs on risk of esophagitis and pneumonitis are shown in S1 Table and **S2 Table**  Logistic regression analysis of 233 miRNA-related SNPs and risk of pneumonitis in locally-advanced lung cancer patients.(XLSX)  Click here for additional data file

Genes (12): ATP6V1C1 E2F2 FEN1 FGF5 FZD4 GPER1 NOTCH1 OGG1 PLK1 RPS6KB2 SMAD7 SMO
Column: pone.0150467.s001.docx-0-Table_A_Potential_targeting_miRNAs_for_the_significant_miRNA_binding_site_SNPs_associated_with_esophagitis_Table_2_1
Caption: binding site SNPs were identified using PolymirTS v1.0 (Table A and Table B in **S1 File**)  Potential targeting miRNAs for the significant miRNA binding site SNPs associated with esophagitis (Table 2) (Table A).Potential targeting miRNAs for the significant miRNA binding site SNPs associated with pneumonitis (Table 4) (Table B).(DOCX)  Click here for additional data file

Genes (6): ADH5 ALDH18A1 ATP6V1C1 BCL2L11 SMAD7 TNFRSF10D
Column: pone.0150467.s001.docx-1-Table_B_Potential_targeting_miRNAs_for_the_significant_miRNA_binding_site_SNPs_associated_with_pneumonitis_Table_4_1

Paper: PMC4798772
